Paper: PMC11816228
Source: Rummagene, which extracts columns of genes from supplementary tables. Genes are given as human symbols even where the study used another organism, and not in the table's order.

Column: cancers-17-00536.nxml-Table_5-Sample_Type
Genes (5): ARID1A, BRCA2, PBRM1, PIK3CA, TP53
